Paper: PMC7670403
Gene lists read by software from the paper's tables and supplementary files (Rummagene). Names were converted to human gene symbols, whatever the organism studied; row order is not kept.

Column: 41467_2020_19572_MOESM8_ESM.xlsx-Tabelle1-Supplementary_Data_4_List_of_164_commonly_differentially-expressed_genes_and_its_fold-changes_in_cases_2_3_and_14; 41467_2020_19572_MOESM8_ESM.xlsx-Tabelle1-Unnamed_1
Caption: 2 and 3. All three AGO2-patients shared 164 commonly DE genes (Fig. 6a, b, **Supplementary Data 4**)  Supplementary Data 4
Genes (159): SLC1A3 ST6GALNAC2 THSD8 BDKRB1 CEP55 DLGAP5 PAPPA SMC2 ANXA8 KIF14 WDR62 SACK1D COXFA4L3 NCAPH PODXL MMP12 ASF1B CENPE CIT CDC20 HASPIN TMEM71 SNCG ITPKA RIBC2 RGS4 SGO2 CENPF FCRLB ID1 ROBO4 IHO1 SRGN GTSE1 FOXB1 SKA3 PBK KIF23 KRTAP2-4 EGR3 SOWAHD MRAP2 MKI67 TIMP3 KRTAP2-3 PIMREG MMP3 CDC25C KIF18B CDK1 CDT1 TPX2 RASL11B FCRLA HJURP NEIL3 GPR19 CAMK2A HEY1 KIF20B RACGAP1 KIFC1 KIF11 SGO1 SKA1 IQGAP3 KIF26B POC1A ASPM KNSTRN E2F2 SSX2IP SULF2 NPSR1 CCNA2 CDCA3 NUF2 CENPH TROAP REXO5 BUB1B SPOCK2 DUSP6 RNASEH2A C18orf54 ZSWIM2 ADGRG1 PSRC1 ESCO2 CDCA8 ANLN EGR1 FBXO43 CCNB1 JUP SHCBP1 PRC1 RAPGEF5 BUB1 DMC1 LRRIQ1 KIF22 CHAC2 PSG4 PTK6 ESPL1 C21orf58 NEK2 MMP10 ATOH8 DEPDC1 KLHDC7B ITGB8 PRIM1 OIP5 PLK1 ANGPT1 ERG KIF20A ERN2 HMMR CENPK KNL1 PKMYT1 SH3TC2 MALL NDC80 SPAG5 BTN1A1 PAQR4 ERCC6L TRAIP SYN3 EPOR EPHB6 TRNP1 PRR11 KCNS3 SPHKAP CCNF TOP2A THBD KIF4B CDKN2D C5AR2 NUSAP1 TRIP13 NPTX2 KIF2C AURKA POLQ CDCA2 GPRC5D ADRB2 BIRC5 MB SFN OTUD7A CKAP2

Column: 41467_2020_19572_MOESM6_ESM.xlsx-Tabelle1-Supplementary_Data_2_List_of_485_commonly_differentially-expressed_genes_in_cases_2_and_3_and_its_fold-changes
Caption: Given the major role of AGO**2**  Supplementary Data 2
Genes (460): ASPM PSMA8 EPHB6 ANKRD2 CENPH NOX4 SKA1 SKA3 UBE2S ADCY4 KIF20B DDIT3 SMIM38 CENPU ZSCAN31 ESCO2 PODXL CCNA2 MRAP2 DNAJC22 CHAF1A KIFC1 SOWAHD TTK EXO1 NCAPH IRAG2 ZNF492 CDC25C MCM4 TRPA1 MMP10 CCL26 ATAD2 ELANE LAMA4 IL23A NPAS4 KCNK15 TUFT1 TPD52L1 NGEF FANCD2OS RRM2 AURKB CKAP2L COL12A1 FAM111B GPM6A C1R ADGRG1 ASF1B SYNJ2 GNAO1 THSD8 NDC80 TIMP3 TPX2 MGAT5B UCN LCTL ORC1 SH3TC2 MYO3B IGF2 SRGN MAB21L3 ZWINT GPRC5D ROBO4 SGO2 CDC20 ADPRHL1 MIS18A CFHR1 GNPDA1 ERCC6L KLHDC7B LRRIQ1 CHAC1 BARD1 MMP12 TM4SF20 SNCG IFITM1 E2F7 HSD17B14 C1QTNF2 RANGAP1 MB21D2 CKS1B MALL TEKT3 MCM5 LRRC8C PARPBP BUB1B VDR DIAPH3 HROB RGMA P2RX7 ARMC12 FOXB1 PTX3 ERN2 ATP8B4 H2AX DMC1 RGS4 ESPL1 POLQ E2F2 MCM2 SLC40A1 MCM7 CCND2 BMAL2 CDKN3 CDCA2 PLK1 FBXO5 CGB5 SACK1D C18orf54 SLC24A3 LRRC4 E2F1 KIF4A CDT1 ADRB2 OLFM2 ABCA1 COXFA4L2 MCM8 ORC6 TBC1D10C GOLGA8M ST8SIA5 FOXM1 CD274 LMNB1 DUSP6 RFX8 RECQL4 CENPW PTTG2 PMCH IFIT1 ITGB8 CDC6 DLX2 INHBE ZDHHC15 KCNA7 AKR1C3 IL2RB TMEM132D HJURP GINS1 NPIPB7 PIMREG CIT FCRLA RAD51 TBX4 MFAP3L CENPE RSPH14 GRM5 TCF19 DDIT4 UBE2T ZGRF1 MCOLN3 C21orf58 FOXL1 CCNB1 PAQR4 ERG KNL1 ANXA8 UHRF1 HIP1 C1orf94 SPC25 MCM10 TGM2 HASPIN MTFR2 PNMA2 FANCD2 PKMYT1 PLK4 MBP RIMS4 GPR19 REXO5 CCDC150 CDCA3 BRIP1 CLCA2 CHAC2 KSR2 CXCL8 CENPM DHFR PODNL1 NUF2 CORO1A KIF26B F11R ITGA11 STAT2 CDA ID1 SVEP1 GNAZ COXFA4L3 CLSPN SLC1A3 NRM PRIM1 MUC1 ARHGAP11A SULT4A1 ITFG2 SYN3 HMGA1 IFIT2 IHO1 NCAPG2 TEDC2 MFAP4 DEPDC1 TUBB4B DPP4 CHAF1B STIL PCDH15 NRGN SFN PAPPA PEG10 BTN1A1 CDC45 KIF18B HMMR NPSR1 KIF20A CCNF BUB1 FMO2 UNC80 NRCAM MYO7B ATP2B3 MMP3 XRCC2 PKN3 KIF4B PSORS1C1 KIF22 SGO1 FBN2 MELK CDCA4 MATCAP2 GALNT14 KIF14 CAMK2A ANLN ARHGAP40 KRTAP2-4 CLEC18C GPR3 CDK1 SHCBP1 FOSB EPN3 ZSWIM2 RASL11B ACOT12 MCM3 MB RMI2 FOSL1 PRR11 KIF11 THBD KIF2C CD177 RSPO4 OIP5 SPTB MKI67 BDKRB1 POLE WDR76 BRINP1 PSRC1 KNTC1 CRIP1 HBEGF KIF23 RNFT2 CARMIL2 NEK2 C1S C5AR2 HAUS8 NNMT KIF18A TEDC1 VEPH1 ITGB2 AKAP5 DUSP5 AGT KCNN4 IQCJ EPOR AURKA IFITM3 SAPCD2 UBE2C RPL7 IL1R1 SEMA5A IQGAP3 IL6 RRM1 PTPRO KCNS3 RDH10 FGF5 JAKMIP3 PCLAF CKS2 PRC1 RNASEH2A TRAIP ITPKA ATOH8 DLGAP5 FCRLB NUSAP1 CEP55 BIRC5 IGSF23 MAD2L1 EGR1 TK1 CBR3 POC1A BMP4 SPOCK2 SPHKAP CENPK SMC2 INPP4B TMEM71 FNDC1 CDCA8 TMEM244 EGR3 NT5E PDE3A WDR62 TLCD3B CEP72 PCDHB6 ABCA8 CCDC85B MYBL2 H3C15 NOTCH2NLR STMN1 CCNB2 NUPR1 TOP2A SUV39H1 PBK DIRAS2 CIP2A PTK6 THBS2 PTTG1 MACC1 ZWILCH LYL1 SSX2IP CEP128 LOC128125814 KCNE3 ANGPT1 CDKN2D KNSTRN GTSE1 GPR158 RACGAP1 COL5A3 KLF15 ST6GALNAC2 NPTX2 GPR141 NCAPG EFHC2 TNS4 TAS2R1 NT5DC4 PGRMC2 GINS4 ARC KRTAP2-3 PLAAT4 RASD2 VANGL2 SLC27A6 HTRA3 GINS2 JUP SULF2 BLM ARHGAP33 LMNB2 HEY1 H2AC14 SPAG5 PRKG2 DEPDC1B ARSI FEN1 NEIL3 NDP TAS2R10 SIGLEC15 TRNP1 CCNE2 OTUD7A SLC8A2 RAPGEF5 EHD4 TRIP13 ABCA10 ECT2 EFEMP1 C19orf67 RIBC2 CIMIP2A INCENP RBL1 FBXO43 CDCA5 CKAP2 TROAP RAD51AP1 SLC44A3 CENPF PSG4

Column: 41467_2020_19572_MOESM6_ESM.xlsx-Tabelle1-Unnamed_1
Caption: Given the major role of AGO**2**  Supplementary Data 2
Genes (460): GPRC5D FAM111B SLC40A1 SMIM38 BRIP1 F11R CDKN3 ID1 TRPA1 MMP10 BIRC5 TMEM244 MCM5 ZNF492 RMI2 RIMS4 CLCA2 KLHDC7B NPSR1 DLX2 PARPBP ESCO2 FGF5 ELANE KIFC1 DDIT4 CCNE2 HSD17B14 PSMA8 TEDC1 CCNF PAK6 ANGPT1 RNFT2 LAMA4 NEK2 ZWINT PTTG1 NT5DC4 BDKRB1 TRNP1 ATP8B4 C19orf67 RNASEH2A BRINP1 PSRC1 IFITM3 CCL26 ARHGAP33 PLAAT4 COL5A3 CKAP2 PTX3 COXFA4L2 MCM4 SLC1A3 TMEM132D NUF2 RGS4 VANGL2 FBN2 MALL MYBL2 CDC45 FANCD2OS C21orf58 ZSCAN31 SULF2 RAD51AP1 ARC MCM3 KIF2C PRKG2 HJURP ERG IL6 ANXA8 HMMR AURKB BUB1B DIAPH3 PCDHB6 CENPF GNAO1 ORC1 RGMA RRM2 PLK1 SKA1 C1orf94 ANKRD2 FOSL1 GPR19 CKAP2L WDR76 MCM8 AKR1C3 MGAT5B GPR158 EGR3 CD274 TUFT1 RIBC2 DUSP6 KIF20B MB KIF14 SMC2 SYNJ2 CCDC150 DPP4 SVEP1 H2AC14 H2AX CDCA8 DIRAS2 UBE2C NPIPB7 DUSP5 SACK1D IFIT2 BLM STAT2 FMO2 JUP EPHB6 PRR11 RASD2 SPC25 ITGB8 PKN3 NT5E FBXO43 HBEGF PGRMC2 LRRIQ1 KIF4A FOXL1 CDCA2 CENPU INHBE TTK SOWAHD MFAP4 SLC44A3 CIMIP2A EPN3 SUV39H1 MCM7 SLC27A6 DNAJC22 CDA OLFM2 RASL11B CCDC85B IFITM1 POLQ KIF18B CLEC18C PAPPA MCM10 ROBO4 TCF19 UHRF1 VEPH1 KNSTRN SNCG FANCD2 CORO1A EGR1 IL2RB WDR62 ATP2B3 HMGA1 RAD51 REXO5 ZSWIM2 ADCY4 NPAS4 TLCD3B LCTL ST6GALNAC2 NUPR1 CEP72 SLC24A3 STIL CD177 KIF22 PLK4 C5AR2 CGB5 DMC1 ITGB2 ADGRG1 CKS1B MMP12 PCDH15 ABCA10 UBE2S KIF11 TNS4 CENPM BUB1 GOLGA8M ITGA11 ARHGAP40 KIF26B IGSF23 PCLAF SLC8A2 ARSI IFIT1 C1R KIF20A GALNT14 ABCA1 CLSPN KCNN4 SPTB UCN C18orf54 LRRC8C OIP5 CIT PKMYT1 KLF15 KCNA7 ITPKA MACC1 GTSE1 HROB IQGAP3 ARMC12 GPR3 PIMREG MMP3 TAS2R10 COL12A1 CHAF1A EPOR EFHC2 SIGLEC15 KNTC1 SEMA5A MKI67 TUBB4B PODNL1 RBL1 FCRLB TGM2 COXFA4L3 SSX2IP IGF2 PDE3A UNC80 ABCA8 MCOLN3 SPOCK2 TPD52L1 ATAD2 ADRB2 ANLN KRTAP2-3 TMEM71 EHD4 SGO2 NCAPH ESPL1 SKA3 THSD8 ITFG2 XRCC2 EFEMP1 BUB1B-PAK6 CFHR1 LRRC4 LYL1 NNMT GRM5 NUSAP1 FOXM1 CEP128 C1S DHFR PRIM1 ASF1B CDCA5 SHCBP1 SYN3 TRAIP HTRA3 GINS4 EXO1 NOX4 ST8SIA5 CHAC1 NGEF GPM6A AKAP5 IL1R1 BMAL2 MB21D2 CDCA4 OTUD7A FNDC1 BARD1 TPX2 UBE2T CRIP1 ARHGAP11A GINS1 LMNB2 IHO1 CDC25C HASPIN IL23A CCND2 RSPO4 ORC6 TBC1D10C NPTX2 GPR141 FCRLA MBP ATOH8 NDP RPL7 SH3TC2 E2F7 PSORS1C1 NEIL3 NRGN CEP55 BTN1A1 NCAPG2 CXCL8 RDH10 CENPH FOSB P2RX7 RRM1 BMP4 IQCJ PMCH RACGAP1 CCNB2 PEG10 FOXB1 PAQR4 CIP2A RAPGEF5 NCAPG CHAC2 FBXO5 C1QTNF2 MTFR2 KIF4B CARMIL2 SGO1 SPAG5 CCNA2 SFN KIF23 ZGRF1 AGT GINS2 AURKA ERN2 TBX4 ASPM TAS2R1 DLGAP5 MYO3B KSR2 CDK1 KIF18A CENPW TEKT3 NDC80 LMNB1 MELK E2F1 RFX8 INCENP ZWILCH MATCAP2 RECQL4 NRCAM NRM E2F2 PTTG2 MAD2L1 DEPDC1 CDKN2D CENPE H3C15 ADPRHL1 SULT4A1 CDT1 KRTAP2-4 RSPH14 DDIT3 CKS2 TEDC2 PNMA2 TM4SF20 INPP4B GNAZ TROAP CDC20 HAUS8 SAPCD2 MYO7B CCNB1 CENPK CDC6 MFAP3L KCNE3 PBK MRAP2 POLE TIMP3 STMN1 POC1A TOP2A CBR3 IRAG2 GNPDA1 PTK6 ECT2 TRIP13 TK1 PRC1 FEN1 JAKMIP3 CAMK2A MCM2 ACOT12 PTPRO MIS18A KNL1 MAB21L3 THBS2 VDR ERCC6L DEPDC1B CDCA3 PSG4 SRGN THBD SPHKAP HIP1 HEY1 MUC1 KCNK15 PODXL RANGAP1 CHAF1B ZDHHC15 KCNS3
